Paper: PMC8381023
Source: Rummagene, which extracts columns of genes from supplementary tables. Genes are given as human symbols even where the study used another organism, and not in the table's order.

Column: fchem-09-734793.nxml--Cartridge
Caption: collecting vapor condensate from six cartridges after extended vaping runs (25+ puffs) for analysis (**Table 1**)  Average vaped per puff determined by change in mass of the cartridge before and after vaporization/total puffs. %Recovery of vaped material determined from the mass of condensate collected/calculated total weight of THC/VEA mixture consumed. The average temperature excludes the first ten vapes to optimize thermocouple placementC1C2C3C4C5C6
Genes (5): C2, C3, C4A, C5, C6
